Paper: PMC10910435
Source: Rummagene, which extracts columns of genes from supplementary tables. Genes are given as human symbols even where the study used another organism, and not in the table's order.

Column: tvst-13-2-20_s002.docx-2-Gene
Genes (14): AKT1, BCAS3, BCO1, CHPT1, FADS1, G6PC2, RBP4, RER1, RGS14, SETD7, SLC23A1, SLC23A3, SNRPF, TTR

Column: tvst-13-2-20_s002.docx-3-Gene
Genes (54): ADGRA1, ALDH1A2, ASIC2, BCAT1, BNC2, BTBD9, CAB39, CELF4, COL4A2, CYP4F11, DAB1, DNHD1, EPC1, FFAR4, FGA, HYLS1, KALRN, KL, LNX2, LONP2, LSAMP, LTBP2, MANBA, MEGF6, MYO10, MYO18B, NFYB, PITRM1, PRELID2, PRKN, RGS7, RPS6KA2, RYR3, SARDH, SASH1, SEC14L2, SLC2A9, SNX18, SORCS2, SPATA31H1, SPON1, SRGAP3, STAG1, STK25, STMN2, SUGP1, SUMF1, TMCO4, TMEM14C, TMEM268, USP1, VPS53, ZCCHC7, ZPR1
